Gene lists read by software from the paper's tables and supplementary files (Rummagene). Names were converted to human gene symbols, whatever the organism studied; row order is not kept.

Genes (6): CSPG4 DXO EGFL8 FKBPL GPSM3 PRRT1
Column: sj-docx-1-dhj-10.1177_20552076251412705.docx-0-Unnamed_0

Paper: PMC12775303
